Paper: PMC3795736
Source: Rummagene, which extracts columns of genes from supplementary tables. Genes are given as human symbols even where the study used another organism, and not in the table's order.

Column: pone.0076694.s003.csv--Monotonically_increasing_genes
Caption: , **Table S2**  The chromosome locus and the putative functions of monotonically changing genes. (CSV)  Click here for additional data file
Genes (37): ACSL4, ATP13A1, BEX4, BLTP1, C1D, CANX, CDK17, CPEB3, DSTYK, DZIP3, FBXO11, ITM2B, KXD1, MFSD6, MINDY3, MORF4L1, MYRIP, NAP1L3, NDUFB1, NDUFB8, NEMF, NMT2, NUP107, NXPE3, OAT, P4HB, PGRMC2, PRNP, SARAF, SERINC1, SLC6A1, STAM, STRN3, TMEM248, TRAPPC13, TSPYL1, USP12
